Paper: PMC9250184
Gene lists read by software from the paper's tables and supplementary files (Rummagene). Names were converted to human gene symbols, whatever the organism studied; row order is not kept.

Column: 12859_2022_4800_MOESM2_ESM.csv--Differentially_methylated_regions_and_their_annotations; 12859_2022_4800_MOESM2_ESM.csv--Unnamed_6
Caption: The dataset consisted of 46 male White Leghorn chickens (Gallus gallus). The experiment involved 0–**2**  Additional file 2. Differentially methylated regions and their annotations. List of differentially methylated regions (DMR) with their corresponding genetic annotation terms. The first column (“SYMBOL”) represents the abbreviated gene name of the methylated region; those which say “annotated” plus a number means that the symbol for that particular DMR was not available; the second column (“Gene ID”) represents the ENSEMBL gene ID; the third column (“Description”) represents the description of the DMR (NA for those not available); the fourth column (“Chromosome””) represents the chromosome in which the DMR is located; the fifth column (“Location”) represent the location in the chromosome of each particular DMR (chromosome number repeated); the seventh column
Genes (37): AGO1, ARHGAP26, ARHGEF28, BOP1, CANX, CDK18, CWC25, DGKD, DOCK11, DOCK5, EEPD1, EFR3B, FBN1, GNAO1, GPR141, LRP5, MIP, MYH11, NRXN1, OCLN, PCSK2, PLXNA2, POP5, PRKN, SCHIP1, SELENOI, SHISA2, SKOR2, SLC60A1, STAT3, TPST2, TRMT10A, TTLL9, VGLL4, XRCC4, ZBTB48, ZDHHC18

Column: 12859_2022_4800_MOESM1_ESM.csv--Unnamed_1
Caption: searches. These arcs and their average probability values of being part of the top **1**  Additional file 1. Arcs and their corresponding probabilities of being part of a high scoring network.List of arcs identified between differentially methylated regions and with the stress condition, with their corresponding probabilities of being part of a high scoring network. The first column (“arc”) is an arbiratry numbering for the arc;the second column (“from”) represents the parent node for each arc (arcs from); the third column (“to”) represents the child node for each arc (arcs to); the third column (“Average.Probablity”) represents the average probability value for each arc of being part of a high scoring network
Genes (14): ARHGAP26, BOP1, CANX, EFR3B, FBN1, OCLN, PLXNA2, SCHIP1, SHISA2, SLC60A1, TRMT10A, VGLL4, XRCC4, ZDHHC18

Column: 12859_2022_4800_MOESM1_ESM.csv--Unnamed_2
Genes (21): BOP1, CWC25, DGKD, DOCK5, EEPD1, FBN1, GNAO1, LRP5, MIP, OCLN, PLXNA2, POP5, SELENOI, SHISA2, SKOR2, STAT3, TPST2, TRMT10A, TTLL9, XRCC4, ZBTB48
